Paper: PMC6743416
Source: Rummagene, which extracts columns of genes from supplementary tables. Genes are given as human symbols even where the study used another organism, and not in the table's order.

Column: fcvm-06-00127.nxml--Genetic_loci
Caption: mainly suitable for analysis of common variants that confer small effects on disease risk. **Table 2**  Overview of high-throughput sequencing studies for AF, divided in family- and population-based studies39 very rare potentially pathogenic variantsPITX2 SYNE2 ZFHX3 KCNN3MYL4LMNASCN5AGATA6TTNNo significant associations
Genes (5): GATA6 LMNA MYL4 SCN5A TTN
